Paper: PMC9780780 (part 2 of 3)
Gene lists read by software from the paper's tables and supplementary files (Rummagene). Names were converted to human gene symbols, whatever the organism studied; row order is not kept.

Column: NIHMS1855852-supplement-3.xlsx-Cluster_0_vs_1_DEGs_PiZZ1MZ-Unnamed_0
Caption: results to determine whether the gene expression patterns identified by bulk RNA-seq (Figure 2; **Table S4**)
Genes (2139): CREB3L1, PPIB, ELOC, KLHL7, MCUR1, MMP23B, PSMD2, CENATAC, TFPI, EIF1AX, SNRPG, EFEMP2, CCDC28B, CXCL16, SUMO2, HEG1, TESC, ZKSCAN1, TUBB6, MICAL1, LAMP2, CFTR, EPB41L4A, RPLP0, SVIL, HMGN3, SMLR1, MYL12B, ITIH1, SRI, HNMT, REEP3, SORBS1, ELOVL5, SLC7A5, P4HB, EIF1B, CCND1, SKP1, FKBP2, A2M, TMX4, MITF, PPM1G, PTGS2, NT5DC2, FBXW2, CD55, USP9X, RAP1B, UBC, GPX2, TFF3, ARL2BP, WWC3, SLC27A2, TMEM59, CPN1, CENPX, ELOB, ANKRD29, PSAT1, UXS1, CPT2, CDS1, TNNT1, KIF12, EBP, PRSS23, MYL6, QDPR, SCARB2, CBX1, NDUFB11, PFKP, LAMC1, RGS3, PITX2, LYPD1, DDT, ZPR1, PLEKHO1, RAB27B, LOXL1, HSD17B12, MT-ND5, CRYBG2, H2AZ1, NDUFS2, DAD1, SLC39A10, TMEM97, GALNT7, CPVL, GSTA4, DHCR7, LIPC, USP12, PAPPA, HSP90B1, ZNF462, CCN2, SESN3, FURIN, RPL22L1, LCP1, HECTD1, P4HA1, OLFML3, UBAP2, DNPH1, CHID1, SMTN, YTHDF1, FXYD3, SPRYD4, TMEM167A, UROD, OSER1, DUSP8, CUX1, NOP56, IL1RAP, CLDN18, SEMA3A, CERT1, SLC52A2, FIS1, TMED7, ATF4, BNIP3L, SLC7A7, CDX2, DPEP1, HK1, RIMKLA, ATP6V1G1, HAMP, SPINK1, KIF21A, DRAM2, LARP6, ZNF563, BRIX1, HILPDA, STARD10, MALT1, PPP1R1A, MT2A, GATM, PHKA2, BCAP31, SCAMP2, JUND, ACADSB, VCAM1, HHEX, PID1, TM7SF2, FLRT2, P3H2, UGT3A1, NDUFA6, APOE, HSPA1A, NDUFS7, ACAT1, WIPF1, SPTLC2, KHK, FKBP5, F12, PACSIN3, CFL1, SNTB1, ATAD2, IL1R1, TSPAN13, CD2AP, SDC1, LGALS3, GADD45B, TM4SF5, EFEMP1, UQCRC2, FUOM, BAAT, H2AJ, GPC6, PDIA3, STK3, CCL20, VTI1B, MOB3B, CDC42EP1, CTSB, MDH2, F10, ABHD5, GET3, FAM89B, GNRH2, ZNF292, NID1, AIG1, ATP6V1E1, ADARB1, PAFAH1B1, DDIT3, CDK4, SPARC, RIOK1, MAGEF1, ABCC3, IFI6, AP1M2, RHPN2, TMEM64, ARSL, TMEM88, LMCD1, HLA-C, MTCH1, ZNF525, NDUFA10, CKB, TRIM25, SNORC, ACADS, CCNI, AIFM1, CCNG2, ZMYND8, MDK, ORM2, NFKB1, PLPP2, SDSL, ENOPH1, ARID5B, RRAS2, ATP5PD, BTG2, PFDN1, FAM241A, TMEM106C, UBE2D2, PTTG1IP, HEPH, NUDT14, WTIP, AKIRIN1, HYOU1, ATP13A3, CARHSP1, FBXO22, MINDY2, DENND10, IL1A, PAPSS2, ERVMER34-1, VLDLR, ZBTB10, DSG2, CEBPB, SRM, LSM4, CD3D, RNF135, LPP, RASA2, BATF3, OVOL2, TFG, PGCKA1, GTPBP4, DUSP14, TBC1D2B, CHST3, PMEPA1, AGMAT, NEDD4, RNF181, ENPP1, TCP1, KIAA0586, PLOD2, ADAM9, CORO1B, TACC1, C1RL, TPT1, HYI, ATF2, TTR, ATP6V1F, NPEPPS, UGCG, HDDC2, SOD3, ALDH4A1, TDP2, ADGRL2, EZR, INHBA, MLXIP, EPB41, MARCKSL1, KRT8, PARVA, SERPINE2, LTBP3, LACTB, FTL, MIMS2, ARF6, CCDC25, IL4R, FSTL3, TSPAN3, CHPF, NETO2, KCTD9, FOSB, ATP1B1, AMOT, FDFT1, TUBB2B, SERPIND1, SRRM2, TIMP3, FUT8, NDUFB2, RASSF3, CEP350, EXOC6, FBXW7, HMOX1, GPN1, NBDY, HDAC2, PTMA, SRGAP1, MEA1, ADM, H1-2, SERPINF1, AKR1C3, DECR1, MAP2K2, BCAT1, MTRES1, MAF, S100A16, CTHRC1, ABCA1, RAB31, PLPP5, PAM, ZNF622, RBP5, RBM47, MRPS23, UBE2B, DEF8, FZD4, PLD3, APOB, CHDH, CWC15, CDS2, NKAIN4, ACTB, PPP1R15A, GCHFR, LONP2, TMEM179B, CHP1, SLC43A3, SIPA1L2, TRAP1, AK6, RNPS1, PRKCA, ARPC5, ATP2B1, NRBP2, EPS8L2, SLC2A1, LIMA1, SLC16A1, ARHGAP10, SINHCAF, ATP5F1D, CCDC90B, GALNT10, FAM174C, ALDH1A1, UBL5, ILF2, GLRX5, CMAS, EIF2S1, HSPA1B, CDKN2B, ORM1, SET, LDLRAD4, SOX6, TUBB2A, NCOA4, MTHFD2, ZBTB20, TMEM91, SC5D, OTUD3, LAMA5, LRRC1, ROGDI, ACADVL, PDIA4, THRB, AQP3, ZFP36L2, MFGE8, PEA15, CD9, NRP2, SNX10, OAZ1, FRMD6, HNRNPAB, RTL8C, SPRING1, ASNS, CARS1, SLC25A36, WARS1, PDZK1, UQCRB, A1BG, FOCAD, HABP2, GOLT1B, SUMO3, GPSM3, TACSTD2, UFL1, HOOK1, ATF7IP2, EPAS1, CAPZB, EGLN1, APOC3, DNAJC22, METTL9, BTBD10, CPQ, TKT, GOPC, SWAP70, FH, FSIP2, NANS, YWHAQ, AFP, ECHDC1, RAB3C, TXNDC12, SHFL, PRSS35, AKR1D1, HADHB, CKLF, COL1A1, CRYL1, GAPDH, ZNF93, H6PD, LAPTM4A, IER2, LY6E, RGN, MXRA8, SLC16A7, CLTRN, FNDC4, PRRC2C, UPK3A, PTGES3, KPNA2, PKDCC, S100A6, UBE2J1, FKBP1B, DPYSL3, MYO5B, CRELD2, CALD1, SLIT3, CXCL2, LRP1, SLC35D1, VSIG2, ATP5IF1, HSPA5, VIM, PWWP3B, IDS, OTULINL, ACSL4, NICOL1, UBE2Q2, GLTPD2, CDH6, HSPA9, NRP1, ISCU, NHERF2, VCAN, CSDE1, GRAMD1A, COX6C, CCDC88A, RCN1, IQCK, PIN1, YBX3, GNAI2, ETFB, STUB1, PRKRA, EVI5, RPS6KA3, SDCBP2, WEE1, MELTF, VAPA, JUNB, ZCCHC2, MRPL33, INHBE, BUD23, ANXA3, NOL7, AK4, TRAPPC1, UNC93A, DNAJA1, CCNYL1, ECI1, SSU72, CASK, GTF3C6, SPINT1, GPRC5A, TTC1, COX7B, KLB, CISD1, AMBP, WLS, RAB7A, GIPC1, GPC3, TUBA1A, VAT1, SERPINE1, TRAF4, PITX1, SYNGR1, UBASH3B, P4HTM, SAT1, TRIAP1, MXRA7, SMS, SPTSSA, GGCX, CNN1, KDELR2, NBL1, MACF1, ICAM3, IER5, SERPING1, B3GAT3, H2AC25, FXYD1, WWP1, RPS19BP1, CIAO2A, MTSS1, JTB, VAMP5, DYNLL1, RCN2, CNTNAP2, MGLL, REEP5, ITLN2, SUCO, NTN4, UBE2L6, CD99, PRSS22, CCNG1, NDUFS1, EHD1, ENO2, ONECUT1, ID1, SH3RF1, SKA2, TDO2, PLAAT3, CEACAM1, YBEY, ZDHHC4, SCD, F2, FKBP4, PHYH, NAPA, DDX52, FZD5, MSMO1, CAMTA1, FNBP1L, MEST, MST1, TMEM141, REXO2, SEMA4G, NUCB2, PARP14, DICER1, SDF2L1, FAM32A, PRDX2, MAP9, PCOLCE, GUSB, SLC9D1, GABARAPL1, PRDX6, PAWR, MOGAT3, MRPS6, MALSU1, CPE, CANX, LGR4, TNIK, XRCC4, COMT, NXN, FOXP1, TMEM205, PAEP, HMOX2, FNDC3A, RPL29, FBLN1, PPP1R14A, SLBP, HSP90AA1, TPM1, PALLD, SUB1, ANAPC15, MRPL34, TBPL1, USP47, PLSCR4, STEAP1, PXDN, TNFSF4, TNFAIP8, GBP2, COL27A1, ATP6V0B, LCN15, TJP1, NQO2, RPL10, SPART, PLAUR, CCT5, AVEN, RNASE1, RND1, AKTIP, ZNF431, PCMT1, YIPF3, EPCAM, PPDPF, NUDT7, APP, FAM3C, CCT8, SLC25A29, MRPL50, DDA1, DNAJC21, IGF1, ERLIN1, NHERF1, TMEM176B, IER3, ACOX1, CRABP2, CNN2, COMMD7, RGS10, ACOT9, ASGR1, TSPAN2, DCBLD1, MRPL14, APOA4, RAMAC, NCF2, OSBPL10, C1orf115, TGFB1, TM4SF4, CDKN2A, RSRP1, RAN, FLOT1, PLEKHA1, UBE2E2, DKK1, SGK1, ANPEP, SLC6A6, SLC25A42, SNTB2, IRS1, CST1, ANKRD1, SHROOM3, CYBA, SLC2A3, LAMB1, CDC42EP3, ARPC4, HPGD, MT-ND3, ABHD12, PABPC1, GNAS, SLC5A3, MYL9, SPINT2, GRIA3, MTUS1, ERH, DCAF5, LDLR, AXL, PROC, GSTA2, APOH, ZNF765, SERPINA6, ITGA1, CREB3L3, QSOX1, CNGA1, DCPH1, MAP4, MRPL16, GPRC5C, HIBCH, MYO1B, RAB13, IGFBP3, ANKS1A, SPTSSB, GLIPR1, MTTP, TSG101, ANAPC13, NTHL1, AGFG1, FCGRT, KGD4, CBX4, DFFA, SMC4, APOC2, BMP2, MYOF, FABP1, LIMCH1, SLC39A1, GSTP1, ADGRD1, SCML1, HADHA, CCT7, PPP2R3A, MAPKAPK2, APOC1, PCSK6, TGM2, RAB11FIP1, IGFBP6, MYH10, ALCAM, GPX4, CPB2, LSR, MMD, LIFR, ATP6AP2, SYNE2, CDK5RAP2, TOMM22, EEF1A1, EFHD2, ST13, GSTO1, HSPH1, SNRPF, PDAP1, RBM8A, RAB6B, PNPT1, PPP2CB, KNOP1, PPP1R16A, ABRACL, MFHAS1, PHACTR2, LRP5, EDIL3, DESI2, PACSIN2, SEL1L, CHMP5, ATP5MC2, ATP6AP1, SNRPN, ERGIC3, SLC25A24, CCKBR, CD44, FGFR4, BRI3, SYT17, FSTL1, RCL1, ZNF322, WDR54, WNK3, ACAT2, GNAI3, TPM4, DPP4, CHST13, CXXC5, LMAN1, DYNLT3, TCF3, ACTG1, IFI27L1, ATP5MK, MESD, EIF4E2, MID1IP1, MPC2, UBE2M, COL4A2, ANKRD9, HSD17B14, HINT1, CDKN2D, PARD6B, SNRPE, DNAJC8, BAX, ARPP19, EVL, POLR2K, SLC75A1, RESF1, SLC16A4, SESN2, DYNC1H1, RPS4Y1, PALMD, PTGR1, SERPINA10, ABLIM3, PHF5A, SH3GLB1, GOLM1, DAG1, GLCE, NDUFB1, GGH, GRN, ZNF706, APCDD1, PDLIM7, CD81, CTTNBP2NL, AGTR1, GBE1, PYCARD, IFT20, ARHGAP18, ITGB1BP1, VAMP3, CSPP1, ENTPD4, DAB2, NAP1L1, GPR87, LRG1, ST6GAL1, ENO1, FLYWCH2, CAPRIN2, PAPSS1, PIAS2, OBSL1, BICD1, GOT1, S100A13, NDUFAB1, RAB17, PROCR, DYNLRB1, SERF2, UPP1, PPARG, SGIP1, LAMC2, DDAH2, GLS, RILP, PLP2, PRKAR1A, CCN1, FBXO8, KRAS, PTP4A2, HIF1A, INSIG1, SDCBP, MARCKS, GDI1, SLC43A1, EGR1, AKAP7, RDH11, DSC2, UBE2N, LIMD2, LMO4, TRIOBP, GRB10, CRIM1, KTN1, UBXN1, DNALI1, TMEM65, TAGLN, GUCA2A, NECAP2, IDI1, SIPA1L1, TM4SF1, PDGFA, RAB27A, APLP2, KAT14, ANKRD33B, GNS, PGPEP1, LAPTM4B, WNK1, USP46, GSR, ISG15, ATP2C1, NECTIN2, PRAG1, TFF1, COA3, USP14, TSPAN14, ALDH2, SP100, DNAJB1, EIF4EBP1, GNB1, FILIP1L, CELF2, CMTM6, DUOXA2, UGT2B11, BTBD6, SAP18, PROX1, DNAJB6, PGM2L1, DUOX2, ARHGAP45, AKR1C2, SOCS2, UGT2B4, KIF5C, PMF1, SNU13, VPS28, AMD1, SFT2D2, TBX3, H2AC6, SERPINC1, HABP4, PABPC4, OLA1, ALB, PRADC1, RBP1, TUBB, RASL11A, PRDX1, IGF1R, NDFIP2, NPDC1, PLEKHJ1, RHOD, BASP1, LSAMP, TBC1D7, UBE2E3, TRNP1, AGPAT2, SIRT7, CST3, GALK2, PCSK5, GHR, NR5A2, MSN, SPR, CDH3, LIN28A, PIEZO2, CD74, LSM3, BICC1, DNPEP, TMEM243, TMEM165, TUSC3, ID2, S100A10, RBPJ, AMOTL2, ASL, TMEM98, HACD1, COLGALT1, UQCRC1, ARL6IP1, LAMTOR5, ITIH4, NES, CPS1, SLAIN2, EMP3, HSDL2, MTPN, ITIH2, PRSS8, HMGCL, ETFA, NDUFV1, ASGR2, PAQR8, SIN3B, SH3YL1, SNX2, KIF5B, ENDOD1, CMTM8, RHOB, CAT, DUSP23, CDKN1A, PIM3, PRRG1, SPATS2L, AP2B1, ROBO2, SHC1, CLDND1, PGRMC2, COPS9, IGFBP4, LMNA, PPFIA1, PLG, TCIRG1, MYO9A, CTSC, HNRNPDL, DNASE1, ERVH48-1, RFK, HMGN1, COX8A, ARL15, SLC44A3, ZNF761, GRK3, PEG10, RPN2, PLEKHA3, SRPX2, CHCHD10, LAMA1, FJX1, PGM2, SNX24, RNF115, MT-ATP6, SULT1C4, PEBP1, PON3, SERPINA5, SERP1, HEXA, OPN3, AGXT, SAT2, CEBPD, JDP2, DIAPH2, HP, TERF1, CLDN4, HK2, ITSN1, C5, CBX3, KCTD3, LIN28B, TMEM183A, NDUFV3, PEMT, ATP2A2, TXNRD1, HSD3B7, RIT1, PITRM1, GADD45A, TMEM50A, FYRD1, C3, STXBP6, COL12A1, TOR1AIP1, LAMB2, TSPAN5, IGFBP7, UCHL1, MT-ATP8, GLRX3, GOLT1A, ARHGEF12, PTPN14, DNM1, TENT5A, SELENOW, STK39, TAPBP, LETM2, TMEM176A, SMAP1, IL18, AGT, GC, KRT7, LMO7, KCTD12, NPB, SKP2, STMN1, COTL1, PLEK2, TRIM2, ZNF91, TMC6, MRPL18, UBR4, EPS8, PAK1, BTG1, ENO3, DNAJC15, PDP1, SQSTM1, TMCC1, GDF15, MCL1, SDHA, GATA4, SMPDL3B, CPD, SHISA5, NDUFC2, GPR108, DCXR, ERCC1, ROR2, SH3BP5, PPIC, MT-CO2, UBE2H, SIRPA, JAK1, NR2F2, MT-ND2, COQ9, IGF2R, ITPR2, H3-3B, ZBTB35, TPST1, DLD, FAM8A1, CST4, TIGAR, GAL, RABL6, CDH2, KNG1, ATP5MC3, TRIM24, DDOST, ABCG2, EPSTI1, ADAMTS9, NCS1, TOMM7, DGUOK, CNN3, NUDT4, RTF1, SLC4A4, PTPRA, RANBP1, GPI, CFH, PARM1, FDPS, VCL, FKBP1A, LGALS2, PPL, ECI2, MPST, TSLIG3A, GJB1, LAMA3, PSMD1, OCLN, ATRAID, FOLR1, ATF6, TNNC1, NOTCH3, BLOC1S2, ETFRF1, ATF5, SOX4, ALDH9A1, HOOK3, MEIS2, RNF11, SELENOF, BCHE, TMEM25, SPTBN1, LSM1, HMGCR, CDR2L, SLC35D2, INSR, TBL1XR1, ALDH7A1, CTSD, NPNT, EHD4, MT-CO1, SGK2, GNPNAT1, XTBD1, VDAC2, TMEM147, HNRNPH3, AMOTL1, GCSH, WDR1, CA4, MGST3, RREB1, C19orf33, RPS9, ATP6V1D, PLK2, CCDC8, AHNAK, UQCRFS1, PGAM1, MAP3K1, GOT2, GATA3, LAMP1, TM2D2, OXA1L, ADA, CCDC186, CD164, PSMB8, KPNB1, BUD31, COL18A1, LEAP2, FOSL2, NABP1, AFMID, UQCRQ, APELA, PLBD1, MSRB1, HRAS, YRDC, CCPG1, MYLK, SMCO4, RAP1A, CNBP, TENM3, ITGA2, IFRD1, TF, RHOA, TGFBI, F2R, SPTLC1, CCT6A, UXT, KDM4B, TMEM160, HYAL1, CSTB, RHOU, TLN2, TUBA4A, RAB8A, CCDC51, UACA, NNT, RALB, ECHDC3, TMEM53, SLC7A6, FKBP8, A1CF, TPD52, HMGB3, TPM3, NAA38, FGL1, HOMER3, HSPA8, C5orf24, CTSE, ABCA5, GLIPR2, RRAGC, AIFM2, KIF13B, PAH, SMOX, DGAT2, HYCC1, MAN2A1, CTDSPL, RNASET2, COMTD1, MRPL15, MAP1LC3A, ACTR3, ALAS1, MASP1, HPX, TP53I13, CD151, BID, CYB5R3, PDCD4, PTS, MAOA, RAMP1, KRT19, NIPSNAP2, PLS3, SGCE, NQO1, SLC15A2, MAZ, HSCB, NPW, MRPL1, RHOBTB3, RPL7L1, MAOB, EIF6, CFLAR, SNX9, SGMS1, TNC, PPARA, SKIL, RPS19, TALDO1, BMP4, STAP2, VARS1, GGA2, SLC39A14, STRAP, MT-CYB, RAB25, UPK1B, MVD, FN1, PDCD5, MT-ND4L, RAC3, MCM3, METTL26, ASH2L, TMEM185A, UGP2, HLA-A, FUNDC2, FLNB, STRADB, ANXA4, ZFAND5, PBDC1, DYNLT1, HSD17B4, CLCN5, TIMP2, ISOC2, NAMPT, CIB2, IDH2, SLC26A2, CYP1B1, USO1, SLC2A8, DBN1, CDC42EP2, CAV2, KRT18, HIF3A, SERPINA1, ARL16, CIAO2B, MEX3A, GAMT, ABCF1, SMPDL3A, GSTA1, FAM50A, PSMC1, AGR2, ENSA, HPN, CDC34, REX1BD, LBP, CALR, PCM1, EBPL, MT-ND4, PDE5A, FLNA, ARL8B, MED10, RBX1, CEBPA, MT-ND6, PSTPIP2, TMED5, RPLP1, C19orf53, NUTF2, PDXK, PFDN2, C1R, LGALS3BP, C1orf35, KRT10, SCNN1A, GLCCI1, DPP7, AP1S1, PHLDA3, PRXL2A, MGAT4B, TCEA3, MBOAT7, RPL10A, KRTCAP2, PRDX4, FASN, SERPINA11, CYP3A5, ABCA7, CHCHD7, DPY30, AFF4, MBNL3, MT-ND1, CHMP2B, TYMP, LRPAP1, BLCAP, NDUFA12, NEU1, TMED4, PRDX3, OCIAD2, SORBS2, ITGB6, NSMCE4A, CDH17, PECR, KYNU, PGM3, SH3BP4, ARHGAP28, SEMA3B, SLC3A2, MGAT4A, PAFAH1B3, IFITM2, ME1, RMDN1, UBE2I, NPPB, NUCB1, FGB, LSM2, SAA2, HSBP1, ITGA6, PLEKHB2, PHLDA1, DSTN, PKN1, TNFRSF12A, GPRC5B, MSRA, ATP6V0E1, MYO10, THBD, CFI, RHEB, DLK1, NEDD4L, APPL1, CBR1, ZNF626, SEMA3C, PPP2R2A, FTCD, SEC11A, SERPINF2, PARP1, PON2, UQCC3, MED19, TRMT112, ATP5F1A, RYK, GPAM, DHCR24, TMEM134, SPAG9, SUPT16H, TP53INP1, DRAP1, ITGAV, FHL2, GTF3A, ZNF22, TLK1, KCNJ8, YWHAH, TRAPPC2L, C1orf122, PCNP, PRR13, ABHD14B, FAHD1, MAT1A, ACTN4, LRATD1, S100A14, HLA-DPB1, SAP30BP, FMNL2, DIAPH1, SNRPC, USP8, EIF3A, RAB8B, RALA, HNF4A, BZW1, P4HA2, GPR160, ARHGDIB, APOBEC3C, AQP10, TNFSF14, LIPH, HSD3B1, CSGALNACT1, CDKL5, PKP2, MPV17, TAX1BP3, MACROH2A1, SLC20A1, BIN1, FABP5, HSP90AB1, HSD17B2, DUSP5, EHD2, FST, JAG1, RDH10, ANGPTL3, TIMP1, TCIM, LAMTOR1, MTDH, AP1S2, OAF, ZNF611, IGF2BP3, TST, SMAD5, ASPH, OSBPL8, CLDN6, IFITM3, LEPROT, NUDT22, WDR25, TGFB2, HMGA1, COA8, PTPN13, MAP7D2, CYRIB, TARS1, RPAIN, TCEAL8, PKIB, DST, PRTG, TAGLN2, ETHE1, ABCD3, SURF2, PPP1R14B, NAGK, C12orf75, PSME2, RFC1, MOSPD1, SLC22A31, TXN, ELL2, APOA1, B2M, CRYAB, PDLIM4, ORAI3, ZNF677, SH3TC1, GTF2A2, EFNB2, ANXA5, EEA1, DCP2, DCBLD2, C1GALT1, GLUD1, DENND4A, CAMK2D, CCDC80, NFE2L3, RIPOR2, RTCA, NPM1, YTHDC1, TGFB1I1, PSD3, NDUFAF6, HSPB8, SUPT4H1, CLU, VMP1, STAU1, YWHAE, NSDHL, ITGA5, ACSL5, NPC2, JUP, SAV1, DUSP1, SLC2A2, TMSB4X, CCL15, CMC1, DHRS7, C2orf72, DCUN1D5, SDHD, ESD, FLRT3, LDHB, SBSPON, F2RL1, CRTAP, PRR15, GDE1, XRN1, DIPK2A, ANP32E, MYL12A, CD63, ATE1, TINAGL1, EDN1, MORC4, CDC37L1, RAC1, SLC37A4, PC, PLCD3, SPOCK2, MMAB, GNPDA1, ANXA2, GM2A, GPX3, CORO1C, BOD1, PSMD8, DBI, SIL1, PHGDH, SLC44A4, CTNNAL1, GLIS3, CDC42, SLC49A4, ROBO1, PRKACA, VSNL1, YWHAZ, CTTN, NNMT, METRNL, ANXA1, EIF4G2, FGA, SNRPD3, TBC1D8B, PTPRG, MOCS2, B4GALT4, RDX, TMBIM6, MYLIP, S100P, MDM2, KEL, IQGAP1, CCDC85B, GSDME, RFXANK, GCLM, CLTA, TNFSF10, FAH, SOCS3, EPB41L2, FOXO1, CLDN7, ME3, CCDC198, TMEM140, BCL2L1, ORMDL3, PLIN2, HES4, MAN1A1, TIMM50, SERPINA4, MAP1LC3B, SMAP2, MPZL1, TAX1BP1, RAB10, HIGD1A, CMBL, MT-CO3, KCNK6, MGST2, RIC8A, RAB18, WWC2, ACOT13, TBCB, KCNK1, SQLE, FARP1, PROM1, BSG, CXCL8, ZG16, APOL6, CCT4, GALT, COMMD6, TES, VEGFB, CALU, UBE2E1, MRPS26, JPT1, ASRGL1, SDC2, SNRNP27, SYTL5, TANC2, HEXB, DUSP9, PAG1, SFT2D1, GATA6, EGFL7, CLIP1, TOR1A, JADE1, BBC3, DHX32, ARPC2, C1S, CHLSN, DESI1, RNF167, GPX7, IMPDH1, DHRS1, FAM120A, TOR1AIP2, ARHGAP24, REL, EIF3B, ERP29, ANKRD11, POR, NEU4, SH2D4A, CSRP2, TMEM181, PHPT1, HCFC1R1, FRAT2, PDLIM2, ODC1, LHFPL2, CHORDC1, F3, SLC38A5, ARF1, CD276, FAM3B, VASP, PALS1, CROT, ABAT, PRELID3B, SEC16A, OGFRL1, SNRPD2, CREB5, RALGAPA2, SEMA6A, ALDH6A1, KIF2A, ITGAE, INSIG2, GALK1, C1orf52, LDAF1, STAT1, ABCC6, CDKN1C, TRAM1, PCDH7, THBS1, PTPA, LSM5, SAA1, GAS6, RHOC, ERP27, TADA3, IL6R, CP, TRAPPC6A, EI24, HKDC1, ALDH3A2, CRB3, LYST, DGAT1, CIDEB, RPS20, ALPK2, PYGB, ANGPTL4, TFPI2, RASSF4, WNT4, SELENOP, ESPN, ITIH3, CTSV, IKBIP, AKR1C1, AHSG, H4C3, APOA2, UBE2S, PPID, SLC38A2, PSG4, LGALS1, TP53I3, ITGB1, CDK2AP2, TXNIP, SLC7A2, HAPLN3, GMNN, PLCE1, BTG3, TUBA1C, VAMP8, AK3, DKK3, B4GALT1, NCK2, SELENOM, TYRO3, LTB, FLT1, UGT3A2, BCL2L11, CSRP1, FADS1, MAGED2, F5, PTOV1, PRKRIP1, MCRIP1, RTN4, PRDX5, CADM1, DSP, CLDN1, GMDS, RETREG1, ECH1, TMEM223, SLC1A3, ATP5MC1, SEC11C, ETS2, XBP1, CTXN1, SLC1A1, ATAD1, TMEM150A, CDV3, KLF6, TMED9, NDUFV2, ATF3, TOMM40, PDLIM1, MMP14, TP53RK, ACADM, FZD6, PYURF, MYH9, EHBP1, FBN2, RXRA, ELP1, FSCN1, SLC39A5, CRAT, ATP5F1B, CLDN3, ITM2C, WDR83OS, YBX1, CACYBP, PHF20, TSC22D3, FBXO2, RHOBTB1, ITM2B, TMEM54, RIDA, ATOX1, PCBP4, MRPS16, LBH, RAD23A, WDR26, NUDT16L1, FOXA3, LOXL4, GASK1B, CTPS1, CALM1, PERP, ECHS1, CALM3, NDUFA1, HMGCS1, PVR, RNPEP, EXPH5, STX3, SOD2, CXADR, FAM177A1, ATP1B3, GULP1, RNF128, FLNC, SMARCA1, SCP2, CAP1, TUSC2, C2, CNIH4, CPM, CRIPTO, MAPRE1, DDAH1, GSDMD, EPHX2, ERG28, PDSS2, ARL4C, SLC7A8, PLA2G12B, RBMS1, ANAPC11, ENC1, TM4SF18, ACMSD, TMPRSS6, HPD, TAF11, DCDC2, TRUB2, POLR3GL, TEAD1, SLTM, C3orf52, NUDT9, CAPN2, TOX3, GABARAPL2, ZMAT3, TSR3, TUFT1, COL4A1, CCDC34, KCMF1, LCMT1, FYN, GMPR2, RPS5, NIPSNAP1, TPM2, MAGT1, PDIA6, SCAF11, RAB34, STARD3NL, GLRX, FEZ2, NREP, IMMT, NMT2
